Source: Rummagene, which extracts columns of genes from supplementary tables. Genes are given as human symbols even where the study used another organism, and not in the table's order.

Genes (9): NDUFS8 MT-ND4L MT-ND3 MT-ND6 FUT1 MT-ND2 MT-ND5 NDUFS7 MT-ND4
Column: emss-59675.nxml--Chain_identifier
Caption: with the predictions of sequence analyses for 14 to 18 TMHs from these subunits (**Extended Data Table 4**)  Knowledge about the supernumerary subunits of B. taurus complex INDUFV3NDUFS4NDUFS5NDUFS6NDUFA1NDUFA2NDUFA3NDUFA5NDUFA6NDUFA7NDUFA8NDUFA9NDUFA10NDUFA11NDUFA12NDUFA13NDUFAB1NDUFB1NDUFB2NDUFB3NDUFB4NDUFB5NDUFB6NDUFB7NDUFB8NDUFB9NDUFB10NDUFB11NDUFC1NDUFC2

Genes (13): MT-ND2 MT-ND4 NDUFS2 MT-ND6 MT-ND1 NDUFV1 NDUFS3 NDUFS7 NDUFS8 MT-ND4L NDUFV2 MT-ND5 MT-ND3
Column: emss-59675.nxml--Unnamed_2

Genes (9): MT-ND4 MT-ND1 MT-ND6 MT-ND2 MT-ND5 NDUFS7 MT-ND3 MT-ND4L NDUFS8
Column: emss-59675.nxml--Subunit

Genes (20): NDUFA2 NDUFB10 NDUFAB1 NDUFA11 NDUFA7 NDUFB5 NDUFC2 NDUFB8 NDUFA12 NDUFA5 NDUFA13 NDUFB9 NDUFB4 NDUFB2 NDUFA1 NDUFB1 NDUFB11 NDUFA6 NDUFA8 NDUFC1
Column: emss-59675.nxml--B_taurus

Genes (30): NDUFC1 NDUFB5 NDUFB2 NDUFC2 NDUFS6 NDUFA6 NDUFB11 NDUFB9 NDUFA2 NDUFB1 NDUFB3 NDUFB8 NDUFS4 NDUFV3 NDUFAB1 NDUFB10 NDUFA3 NDUFA1 NDUFA5 NDUFS5 NDUFB4 NDUFA10 NDUFB7 NDUFA7 NDUFA12 NDUFB6 NDUFA8 NDUFA9 NDUFA13 NDUFA11
Column: emss-59675.nxml--H_sapiens

Paper: PMC4224586
